Paper: PMC9399882
Gene lists read by software from the paper's tables and supplementary files (Rummagene). Names were converted to human gene symbols, whatever the organism studied; row order is not kept.

Column: jmir_v24i8e36010_app4.docx-0-Study_ID
Caption: backward and forward reference list checking. The synthesis included a total of 37 articles (**Multimedia Appendix 4**)
Genes (19): RPS20 RPS19 RPS26 RPS28 RPS27 RPS21 RPS16 PSMD1 RPS5 RPS24 RPS29 RPS18 RPS25 RPS13 HTR1E RPS15 RPS17 RPS23 FAU
